Paper: PMC6328444
Gene lists read by software from the paper's tables and supplementary files (Rummagene). Names were converted to human gene symbols, whatever the organism studied; row order is not kept.

Column: fgene-09-00680.nxml--Gene
Caption: Of the 440 previously reported BrS mutations, **1**  The 18 of the 440 reported pathogenic variants in Brugada syndrome showed allele frequencies ≥0.001 in at least one ancestryVariants from HGMDABCC9CACNA1CHCN4KCNB2KCNT1PKP2RANGRFSCN3BSCN5ASCN10ASCNN1ASLMAPVariants from ClinVarGene
Genes (12): ABCC9, CACNA1C, HCN4, KCNB2, KCNT1, PKP2, RANGRF, SCN10A, SCN3B, SCN5A, SCNN1A, SLMAP
